Gene lists read by software from the paper's tables and supplementary files (Rummagene). Names were converted to human gene symbols, whatever the organism studied; row order is not kept.

Genes (1461): AARSD1, ABHD14B, ABL1, ACAA1, ACAN, ACE2, ACOX1, ACP5, ACP6, ACTA2, ACTN4, ACVRL1, ACY1, ADA, ADA2, ADAM15, ADAM22, ADAM23, ADAM8, ADAMTS13, ADAMTS15, ADAMTS16, ADAMTS8, ADCYAP1R1, ADGRB3, ADGRE2, ADGRE5, ADGRG1, ADGRG2, ADH4, ADM, AFP, AGER, AGR2, AGR3, AGRN, AGRP, AGXT, AHCY, AHSP, AIF1, AIFM1, AK1, AKR1B1, AKR1C4, AKT1S1, AKT3, ALCAM, ALDH1A1, ALDH3A1, ALPP, AMBN, AMBP, AMFR, AMIGO2, AMN, AMY2A, AMY2B, ANG, ANGPT1, ANGPT2, ANGPTL1, ANGPTL2, ANGPTL3, ANGPTL4, ANGPTL7, ANKRD54, ANPEP, ANXA10, ANXA11, ANXA3, ANXA4, ANXA5, AOC1, AOC3, APBB1IP, APEX1, APLP1, APOH, APOM, APP, APRT, AREG, ARG1, ARHGAP1, ARHGAP25, ARHGEF12, ARID4B, ARNT, ARSA, ARSB, ART3, ARTN, ASAH2, ASGR1, ATF2, ATG4A, ATOX1, ATP5IF1, ATP5PO, ATP6AP2, ATP6V1D, ATP6V1F, ATXN10, AXIN1, AXL, AZU1, B4GALT1, B4GAT1, BACH1, BAG3, BAG6, BAIAP2, BAMBI, BANK1, BAX, BCAM, BCAN, BCL2L11, BCR, BGN, BID, BIN2, BIRC2, BLMH, BLVRB, BMP4, BMP6, BOC, BPIFB1, BRK1, BSG, BST1, BST2, BTC, BTN2A1, BTN3A2, C19orf12, C1QA, C1QTNF1, C2, C2CD2L, C4BPB, CA1, CA11, CA12, CA13, CA14, CA2, CA3, CA4, CA5A, CA6, CA9, CALB1, CALB2, CALCA, CALCOCO1, CAMKK1, CANT1, CAPG, CARHSP1, CASP1, CASP10, CASP2, CASP3, CASP8, CBLIF, CBLN4, CC2D1A, CCDC80, CCL11, CCL13, CCL14, CCL15, CCL16, CCL17, CCL18, CCL19, CCL2, CCL20, CCL21, CCL22, CCL23, CCL24, CCL25, CCL26, CCL27, CCL28, CCL3, CCL4, CCL5, CCL7, CCL8, CCN1, CCN2, CCN3, CCN4, CCN5, CCS, CCT5, CD109, CD14, CD160, CD163, CD164, CD177, CD1C, CD200, CD200R1, CD207, CD209, CD22, CD244, CD27, CD274, CD276, CD28, CD2AP, CD300C, CD300E, CD300LF, CD300LG, CD302, CD33, CD34, CD38, CD4, CD40, CD40LG, CD46, CD48, CD5, CD55, CD58, CD59, CD6, CD63, CD69, CD70, CD74, CD79B, CD83, CD84, CD8A, CD93, CD99, CD99L2, CDC27, CDC37, CDCP1, CDH1, CDH15, CDH17, CDH2, CDH3, CDH5, CDH6, CDHR1, CDHR2, CDHR5, CDKN1A, CDKN2D, CDNF, CDON, CDSN, CEACAM1, CEACAM21, CEACAM3, CEACAM5, CEACAM8, CEBPB, CELA3A, CEP164, CEP20, CEP43, CEP85, CERT1, CES1, CES2, CES3, CETN2, CFC1, CGA, CGREF1, CHAC2, CHEK2, CHGB, CHI3L1, CHIT1, CHL1, CHMP1A, CHRDL1, CHRDL2, CIAPIN1, CKAP4, CKMT1B, CLC, CLEC10A, CLEC11A, CLEC14A, CLEC1A, CLEC1B, CLEC4A, CLEC4C, CLEC4D, CLEC4G, CLEC5A, CLEC6A, CLEC7A, CLIP2, CLMP, CLPP, CLPS, CLSPN, CLSTN1, CLSTN2, CLTA, CLUL1, CNDP1, CNPY2, CNPY4, CNST, CNTN1, CNTN2, CNTN3, CNTN4, CNTN5, CNTNAP2, COL18A1, COL1A1, COL4A1, COL6A3, COL9A1, COLEC12, COMP, COMT, COPE, CORO1A, COX5B, CPA1, CPA2, CPB1, CPE, CPM, CPPED1, CPVL, CPXM1, CR2, CRACR2A, CRADD, CREG1, CRELD2, CRH, CRHBP, CRHR1, CRIM1, CRIP2, CRIPTO, CRISP2, CRKL, CRLF1, CRNN, CRTAC1, CRTAM, CRX, CSF1, CSF2RA, CSF3, CST3, CST5, CST6, CST7, CSTB, CTF1, CTRB1, CTRC, CTSB, CTSC, CTSD, CTSF, CTSH, CTSL, CTSO, CTSS, CTSV, CTSZ, CX3CL1, CXADR, CXCL1, CXCL10, CXCL11, CXCL12, CXCL13, CXCL14, CXCL16, CXCL17, CXCL3, CXCL5, CXCL6, CXCL8, CXCL9, DAB2, DAG1, DAPP1, DARS1, DBI, DBNL, DCBLD2, DCN, DCTN1, DCTN2, DCTN6, DCTPP1, DCXR, DDAH1, DDC, DDR1, DECR1, DEFA1B, DEFB4B, DFFA, DGKZ, DIABLO, DKK1, DKK3, DKK4, DKKL1, DLK1, DLL1, DNAJA2, DNAJB1, DNAJB8, DNER, DNMBP, DNPH1, DOK2, DPEP1, DPEP2, DPP10, DPP4, DPP6, DPP7, DPT, DPY30, DRAXIN, DRG2, DSC2, DSG2, DSG3, DSG4, DTX3, DUOX2, DUSP3, EBAG9, ECE1, EDA2R, EDAR, EDIL3, EFEMP1, EFNA1, EFNA4, EGF, EGFL7, EGFR, EGLN1, EIF4B, EIF4EBP1, EIF4G1, EIF5A, ELOA, ENAH, ENG, ENO1, ENO2, ENPP2, ENPP5, ENPP7, ENTPD2, ENTPD5, ENTPD6, EPCAM, EPHA1, EPHA10, EPHA2, EPHB4, EPHB6, EPHX2, EPO, EPS8L2, ERBB2, ERBB3, ERBB4, ERBIN, EREG, ERP44, ESAM, ESM1, EZR, F11R, F2R, F3, F7, F9, FABP1, FABP2, FABP4, FABP5, FABP6, FABP9, FADD, FAM3B, FAM3C, FAP, FAS, FASLG, FBP1, FCAR, FCER2, FCGR2A, FCGR2B, FCGR3B, FCN2, FCRL1, FCRL2, FCRL3, FCRL5, FCRL6, FCRLB, FEN1, FES, FETUB, FGF19, FGF2, FGF21, FGF23, FGF5, FGFBP1, FGFR2, FGR, FHIT, FIS1, FKBP1B, FKBP4, FKBP5, FKBP7, FLI1, FLRT2, FLT1, FLT3, FLT3LG, FLT4, FMNL1, FMR1, FOLR1, FOLR2, FOLR3, FOSB, FOXO1, FOXO3, FRZB, FST, FSTL3, FUCA1, FURIN, FUS, FUT5, FUT8, FXN, FXYD5, FYB1, GAL, GALNT10, GALNT2, GALNT3, GALNT7, GAS6, GBP2, GBP4, GCG, GCNT1, GDF15, GDF2, GDNF, GFAP, GFER, GFOD2, GFRA1, GFRA2, GFRA3, GGA1, GGH, GGT1, GGT5, GH1, GH2, GHRHR, GHRL, GKN1, GLB1, GLO1, GLOD4, GLRX, GLT8D2, GMPR, GNE, GNLY, GOLM2, GOPC, GP1BA, GP2, GP6, GPA33, GPC1, GPC5, GPKOW, GPNMB, GPR37, GRAP2, GRK5, GRN, GRPEL1, GSAP, GSTA1, GSTA3, GSTP1, GUCA2A, GUSB, GYS1, GZMA, GZMB, GZMH, HAGH, HAO1, HARS1, HAVCR1, HAVCR2, HBEGF, HBQ1, HCLS1, HDGF, HEBP1, HEXIM1, HGF, HGS, HK2, HLA-DRA, HLA-E, HMBS, HMOX1, HMOX2, HNMT, HNRNPK, HPCAL1, HPGDS, HS3ST3B1, HS6ST1, HSD11B1, HSP90B1, HSPA1A, HSPB1, HSPB6, HSPG2, HTRA2, HYAL1, HYOU1, ICA1, ICAM1, ICAM2, ICAM3, ICAM4, ICAM5, ICOSLG, IDI2, IDS, IDUA, IFNG, IFNGR1, IFNGR2, IFNL1, IFNLR1, IGF1R, IGF2R, IGFBP1, IGFBP2, IGFBP3, IGFBP4, IGFBP6, IGFBP7, IGFBPL1, IGSF3, IGSF8, IKBKG, IKZF2, IL10, IL10RA, IL10RB, IL11, IL12B, IL12RB1, IL13, IL13RA1, IL15, IL15RA, IL16, IL17A, IL17C, IL17D, IL17F, IL17RA, IL17RB, IL18, IL18BP, IL18R1, IL18RAP, IL19, IL1A, IL1B, IL1R1, IL1R2, IL1RAP, IL1RN, IL2, IL20, IL20RA, IL22RA1, IL24, IL27, IL2RA, IL2RB, IL32, IL33, IL33R, IL34, IL36R, IL3RA, IL4, IL4R, IL5, IL5RA, IL6, IL6R, IL6ST, IL7, IL7R, ILKAP, IMPA1, ING1, INHBC, INPP1, INPPL1, IPCEF1, IQGAP2, IRAG2, IRAK1, IRAK4, ISLR2, ISM1, ITGA11, ITGA5, ITGA6, ITGAM, ITGAV, ITGB1, ITGB1BP1, ITGB1BP2, ITGB2, ITGB5, ITGB6, ITGB7, ITIH3, ITM2A, IVD, JAM2, JCHAIN, JUN, KAZALD1, KCNIP4, KDR, KEL, KIFBP, KIR2DL3, KIR3DL1, KIRREL2, KIT, KITLG, KLB, KLK1, KLK10, KLK11, KLK12, KLK13, KLK14, KLK4, KLK6, KLK8, KLRB1, KLRD1, KRT14, KRT18, KRT19, KRT5, KYAT1, KYNU, L1CAM, LACTB2, LAG3, LAIR1, LAIR2, LAMA4, LAMP2, LAMP3, LAP3, LAT, LAT2, LAYN, LBP, LBR, LCN2, LDLR, LEFTY2, LEP, LEPR, LGALS1, LGALS3, LGALS4, LGALS7B, LGALS8, LGALS9, LGMN, LHB, LHPP, LIF, LIFR, LILRA2, LILRA5, LILRB1, LILRB2, LILRB4, LILRB5, LPCAT2, LPL, LPO, LRIG1, LRP1, LRP11, LRPAP1, LRRC25, LRRN1, LSM1, LSP1, LTA, LTA4H, LTBP2, LTBP3, LTBR, LTO1, LXN, LY6D, LY75, LY9, LY96, LYAR, LYN, LYPD1, LYPD3, LYPD8, MAD1L1, MAEA, MAGED1, MANF, MANSC1, MAP2K6, MAP3K5, MAP4K5, MAPK9, MAPT, MARCO, MASP1, MATN2, MATN3, MAVS, MAX, MB, MCAM, MCFD2, MDGA1, MDK, MED18, MEGF10, MEGF9, MEP1B, MEPE, MERTK, MESD, MET, METAP1, METAP1D, METAP2, MFAP3, MFAP5, MFGE8, MGLL, MGMT, MIA, MICA, MIF, MILR1, MITD1, MLN, MME, MMP1, MMP10, MMP12, MMP13, MMP3, MMP7, MMP8, MMP9, MNDA, MOG, MPHOSPH8, MPI, MPIG6B, MPO, MRPL46, MSLN, MSMB, MSR1, MSRA, MSTN, MTPN, MUC13, MUC16, MVK, MYO9B, MYOC, MZB1, MZT1, NAAA, NADK, NAMPT, NBL1, NBN, NCAM1, NCAM2, NCAN, NCF2, NCK2, NCLN, NCR1, NCS1, NDRG1, NDUFS6, NECTIN2, NECTIN4, NEFL, NELL1, NELL2, NFASC, NFATC1, NFATC3, NFKBIE, NGF, NID1, NID2, NINJ1, NME3, NMNAT1, NOMO1, NOS1, NOS3, NOTCH1, NOTCH3, NPDC1, NPM1, NPPB, NPPC, NPTN, NPTX1, NPTXR, NPY, NRCAM, NRP1, NRP2, NRTN, NSFL1C, NT5C3A, NT5E, NTF3, NTF4, NTRK2, NTRK3, NUB1, NUCB2, NUDC, NUDT2, NUDT5, NXPH1, OBP2B, ODAM, OGFR, OGN, OLR1, OMD, OMG, OPTC, OSCAR, OSM, OSMR, OXT, P4HB, PADI2, PADI4, PAEP, PAG1, PAK4, PAM, PAMR1, PAPPA, PARK7, PARP1, PBLD, PCDH1, PCDH17, PCOLCE, PCSK9, PDCD1, PDCD1LG2, PDCD5, PDCD6, PDGFA, PDGFB, PDGFC, PDGFRA, PDGFRB, PDLIM7, PDP1, PEAR1, PEBP1, PECAM1, PFDN2, PFKFB2, PGF, PGLYRP1, PHOSPHO1, PI3, PIGR, PIK3AP1, PIK3IP1, PILRA, PILRB, PKLR, PLA2G10, PLA2G15, PLA2G1B, PLA2G2A, PLA2G4A, PLA2G7, PLAT, PLAU, PLAUR, PLIN1, PLIN3, PLPBP, PLTP, PLXDC1, PLXNA4, PLXNB2, PLXNB3, PM20D1, PMVK, PNLIPRP2, PNPT1, PODXL, PODXL2, POLR2F, PON2, PON3, PPCDC, PPIB, PPM1A, PPME1, PPP1R12A, PPP1R2, PPP1R9B, PPP3R1, PPY, PQBP1, PRCP, PRDX1, PRDX3, PRDX5, PRDX6, PREB, PRELP, PRKAB1, PRKAR1A, PRKCQ, PRKRA, PRL, PROC, PROK1, PRSS2, PRSS27, PRSS8, PRTFDC1, PRTG, PRTN3, PSG1, PSIP1, PSMA1, PSMD9, PSME1, PSME2, PSMG3, PSPN, PSRC1, PTEN, PTGDS, PTH1R, PTK7, PTN, PTPN1, PTPN6, PTPRF, PTPRM, PTPRN2, PTPRS, PTS, PTX3, PVALB, PVR, PXN, QDPR, QPCT, RAB37, RAB6A, RAB6B, RABEPK, RABGAP1L, RAD23B, RANGAP1, RARRES1, RARRES2, RASA1, RASSF2, RBKS, RBP2, RBP5, RCOR1, REG1A, REG1B, REG3A, REG4, RELT, REN, RET, RETN, RGMA, RGMB, RGS8, RHOC, RIGI, RILP, RNASE3, RNASET2, RNF41, ROBO1, ROBO2, ROR1, RP2, RRM2, RRM2B, RSPO1, RSPO3, RTBDN, RTN4R, RUVBL1, RWDD1, S100A11, S100A12, S100A16, S100A4, S100P, SAMD9L, SCAMP3, SCARA5, SCARB1, SCARB2, SCARF1, SCARF2, SCG2, SCG3, SCGB1A1, SCGB3A2, SCGN, SCLY, SCP2, SCRN1, SDC1, SDC4, SELE, SELP, SELPLG, SEMA3F, SEMA4C, SEMA4D, SEMA7A, SEPTIN9, SERPINA11, SERPINA12, SERPINA9, SERPINB1, SERPINB5, SERPINB6, SERPINB8, SERPINB9, SERPINE1, SESTD1, SETMAR, SEZ6L, SEZ6L2, SF3B4, SFRP1, SFTPA1, SFTPA2, SFTPD, SH2B3, SH2D1A, SHMT1, SIAE, SIGLEC1, SIGLEC10, SIGLEC15, SIGLEC5, SIGLEC6, SIGLEC7, SIGLEC9, SIRPA, SIRPB1, SIRT2, SIRT5, SIT1, SKAP1, SKAP2, SLAMF1, SLAMF6, SLAMF7, SLAMF8, SLC16A1, SLC27A4, SLC39A14, SLC39A5, SLIT2, SLITRK2, SLITRK6, SMAD1, SMAD5, SMARCA2, SMOC1, SMOC2, SMPD1, SMPDL3A, SNAP23, SNAP29, SNCG, SNX9, SOD1, SOD2, SORCS2, SORD, SORT1, SOST, SPARC, SPARCL1, SPINK1, SPINK4, SPINK5, SPINK6, SPINT1, SPINT2, SPOCK1, SPON1, SPON2, SPP1, SPRY2, SRC, SRP14, SRPK2, SSB, SSC4D, SSC5D, ST3GAL1, ST6GAL1, STAMBP, STAT5B, STC1, STC2, STIP1, STK11, STK24, STK4, STX16, STX4, STX6, STX8, STXBP3, SUGT1, SULT1A1, SULT2A1, SUMF2, SUSD1, SUSD2, TACC3, TACSTD2, TAFA5, TANK, TARBP2, TBC1D17, TBC1D23, TBC1D5, TBCB, TBCC, TBL1X, TCL1A, TCL1B, TCN2, TDRKH, TEK, TFF1, TFF2, TFF3, TFPI, TFPI2, TFRC, TGFA, TGFB1, TGFBI, TGFBR2, TGFBR3, TGM2, THBD, THBS2, THBS4, THOP1, THPO, THY1, TIA1, TIE1, TIGAR, TIMD4, TIMP1, TIMP3, TIMP4, TINAGL1, TJAP1, TLR3, TMPRSS15, TMPRSS5, TMSB10, TNC, TNF, TNFAIP8, TNFRSF10A, TNFRSF10B, TNFRSF10C, TNFRSF11A, TNFRSF11B, TNFRSF12A, TNFRSF13B, TNFRSF13C, TNFRSF14, TNFRSF19, TNFRSF1A, TNFRSF1B, TNFRSF21, TNFRSF4, TNFRSF6B, TNFRSF8, TNFRSF9, TNFSF10, TNFSF11, TNFSF12, TNFSF13, TNFSF13B, TNFSF14, TNNI3, TNR, TNXB, TP53, TP53INP1, TPMT, TPP1, TPPP3, TPSAB1, TPT1, TRAF2, TREM2, TREML2, TRIAP1, TRIM21, TRIM5, TSHB, TSLP, TSPAN1, TST, TXLNA, TXNDC15, TXNDC5, TXNRD1, TYMP, TYRO3, UBAC1, ULBP2, UMOD, USO1, USP8, UXS1, VAMP5, VASH1, VASN, VAT1, VCAM1, VCAN, VEGFA, VEGFC, VEGFD, VIM, VMO1, VNN2, VPS37A, VPS53, VSIG4, VSIR, VSTM1, VSTM2L, VTA1, VTCN1, VWA1, VWC2, VWF, WARS1, WAS, WASF1, WASF3, WFDC12, WFDC2, WFIKKN1, WFIKKN2, WIF1, WNT9A, WWP2, XCL1, XG, XPNPEP2, XRCC4, YES1, YTHDF3, ZBTB16, ZBTB17
Column: 41467_2024_51744_MOESM4_ESM.xlsx-Supplementary_Data_1-Unnamed_2

Genes (567): ABHD14B, ACP5, ACP6, ACVRL1, ACY1, ADA, ADAM15, ADAM22, ADAM23, ADAM8, ADAMTS13, ADAMTS8, ADGRB3, ADGRG1, AGRN, AGXT, AHCY, ALDH3A1, ALPP, AMN, AMY2A, AMY2B, ANG, ANGPTL1, ANGPTL7, ANPEP, ANXA10, AOC1, AOC3, APOH, APOM, AREG, ARG1, ARHGAP1, ARSA, ARSB, ASAH2, AZU1, BCAM, BCL2L11, BLMH, BLVRB, BMP6, BST1, BST2, BTC, BTN3A2, C1QA, C1QTNF1, C2, C4BPB, CA4, CA5A, CA6, CAPG, CASP1, CBLIF, CCL11, CCL13, CCL14, CCL15, CCL16, CCL18, CCL19, CCL2, CCL21, CCL23, CCL24, CCL25, CCL26, CCL28, CCL3, CCL4, CCL7, CCL8, CCN4, CCS, CD109, CD160, CD163, CD164, CD177, CD200R1, CD207, CD209, CD22, CD244, CD274, CD276, CD2AP, CD300C, CD300E, CD300LF, CD300LG, CD33, CD34, CD38, CD40, CD48, CD55, CD6, CD70, CD8A, CDH1, CDH15, CDH17, CDH5, CDH6, CDHR1, CDHR5, CDNF, CDSN, CEACAM1, CEACAM21, CEACAM3, CEACAM5, CES1, CES3, CGREF1, CHGB, CHI3L1, CHIT1, CHL1, CHRDL2, CKAP4, CKMT1B, CLC, CLEC10A, CLEC14A, CLEC1A, CLEC4A, CLEC4C, CLEC4D, CLEC4G, CLEC6A, CLEC7A, CLMP, CLPS, CLSTN2, CLUL1, CNDP1, CNTN2, CNTN5, CNTNAP2, COMT, CPA2, CPE, CPPED1, CPVL, CPXM1, CREG1, CRELD2, CRHBP, CRIPTO, CRISP2, CRNN, CRTAC1, CRTAM, CST5, CST7, CSTB, CTRB1, CTRC, CTSB, CTSC, CTSH, CTSS, CTSZ, CXADR, CXCL1, CXCL10, CXCL11, CXCL5, CXCL8, CXCL9, DCBLD2, DCXR, DDC, DEFA1B, DKK4, DKKL1, DLK1, DNPH1, DPEP1, DPEP2, DPP7, DRAXIN, EDAR, EGFL7, ENG, ENPP2, ENPP5, ENPP7, ENTPD2, ENTPD5, ENTPD6, EPHB4, EPS8L2, ERBB3, ERP44, F3, F7, FABP2, FABP9, FAM3B, FAP, FAS, FCAR, FCGR2A, FCGR2B, FCGR3B, FCN2, FCRL2, FCRL3, FCRL5, FCRL6, FCRLB, FETUB, FGF2, FGF21, FGF5, FKBP1B, FLRT2, FLT1, FLT3LG, FLT4, FOLR3, FRZB, FUCA1, FUT5, FUT8, FXYD5, GALNT2, GALNT7, GBP4, GCNT1, GDF15, GDNF, GGH, GLB1, GLO1, GLRX, GMPR, GNLY, GP2, GPA33, GPC5, GPNMB, GPR37, GRN, GSTA1, GUSB, GZMB, HAVCR1, HAVCR2, HBQ1, HDGF, HLA-DRA, HLA-E, HNMT, HPGDS, HS6ST1, HSPB1, ICAM1, ICAM2, ICAM3, ICAM4, ICAM5, ICOSLG, IDI2, IDUA, IFNGR2, IFNLR1, IGF1R, IGFBP3, IGFBP7, IGFBPL1, IKZF2, IL10, IL10RA, IL10RB, IL12B, IL12RB1, IL13, IL16, IL17F, IL17RA, IL17RB, IL18, IL18R1, IL19, IL1A, IL1B, IL1R2, IL1RAP, IL27, IL2RA, IL32, IL33R, IL34, IL36R, IL3RA, IL5RA, IL6, IL6R, IL7R, INHBC, ISLR2, ITGB5, ITGB7, ITM2A, KAZALD1, KDR, KEL, KIR2DL3, KIR3DL1, KIRREL2, KITLG, KLB, KLK1, KLK10, KLK11, KLK12, KLK13, KLK4, KLK8, KLRB1, KLRD1, KYNU, L1CAM, LAIR1, LAIR2, LAMA4, LAMP3, LAYN, LBP, LDLR, LEFTY2, LGALS3, LGALS4, LGALS7B, LGALS8, LGALS9, LGMN, LHPP, LIFR, LILRA2, LILRB1, LILRB2, LILRB4, LILRB5, LPL, LRIG1, LRP1, LRP11, LRPAP1, LRRC25, LRRN1, LTA, LTBP3, LTBR, LY6D, LY75, LY9, LYPD3, LYPD8, MARCO, MASP1, MATN2, MATN3, MDGA1, MEGF10, MEGF9, MEP1B, MFAP5, MIA, MICA, MILR1, MLN, MME, MMP10, MMP12, MMP3, MMP7, MMP8, MPO, MSLN, MSMB, MSR1, MUC13, NAAA, NCAM1, NCAM2, NCF2, NECTIN4, NELL1, NFASC, NID2, NINJ1, NMNAT1, NOMO1, NPTX1, NPTXR, NRCAM, NT5E, NUCB2, OBP2B, OGN, OPTC, OSCAR, OSMR, OXT, PAEP, PAM, PBLD, PCDH17, PCSK9, PDCD1, PDCD1LG2, PDCD5, PDCD6, PDGFRB, PEAR1, PECAM1, PIK3IP1, PILRA, PILRB, PLA2G15, PLA2G2A, PLA2G7, PLXDC1, PLXNB2, PM20D1, PNLIPRP2, PODXL, PON2, PON3, PPCDC, PRELP, PROC, PROK1, PRSS27, PRTG, PRTN3, PSG1, PTH1R, PTPRM, PTX3, PVALB, PVR, PXN, QDPR, QPCT, RAB6A, RABEPK, RARRES1, RBKS, RBP5, REG1A, REG1B, RET, RETN, RIGI, RNASE3, RNASET2, RSPO1, RTN4R, S100A11, S100P, SAMD9L, SCARF1, SCG3, SELE, SELP, SELPLG, SERPINA11, SERPINA12, SERPINA9, SERPINB8, SFTPA1, SFTPA2, SFTPD, SHMT1, SIGLEC1, SIGLEC10, SIGLEC5, SIGLEC6, SIGLEC9, SIRPA, SIRPB1, SLAMF7, SLAMF8, SLITRK6, SMOC1, SMOC2, SMPD1, SMPDL3A, SNCG, SORCS2, SPARCL1, SPINK1, SPINK4, SPINK5, SPINT1, SPINT2, SPON2, SSC4D, SSC5D, SUMF2, SUSD2, TACSTD2, TBC1D17, TCN2, TEK, TFF1, TFF3, TFRC, TGFB1, TGFBI, TGM2, THBS2, THY1, TIE1, TIMD4, TIMP3, TIMP4, TLR3, TMPRSS15, TMPRSS5, TNFRSF10A, TNFRSF10B, TNFRSF10C, TNFRSF11A, TNFRSF13C, TNFRSF21, TNFRSF6B, TNFRSF8, TNFSF10, TNFSF12, TNFSF13, TNFSF14, TNXB, TPMT, TPP1, TPSAB1, TREM2, TREML2, TSHB, TXNDC15, TYMP, TYRO3, ULBP2, UMOD, VASN, VCAN, VEGFA, VMO1, VNN2, VSTM1, VWA1, VWC2, WFDC12, WFIKKN1, WFIKKN2, XCL1, XPNPEP2, ZBTB16
Column: 41467_2024_51744_MOESM5_ESM.xlsx-Supplementary_Data_2-Unnamed_4; 41467_2024_51744_MOESM7_ESM.xlsx-Supplementary_Data_4-Unnamed_4; 41467_2024_51744_MOESM8_ESM.xlsx-Supplementary_Data_5-Unnamed_4; 41467_2024_51744_MOESM20_ESM.xlsx-Supplementary_Data_17-Unnamed_4; 41467_2024_51744_MOESM21_ESM.xlsx-Supplementary_Data_18-Unnamed_4; and 1 more

Genes (315): ABCA9, ABO, ACKR1, ACP6, ACSS1, ACTN3, ACVRL1, ADA, ADAM23, ADAMTS8, ADGRB3, AGRN, AHRR, ALDH3A1, ALG12, ANG, ANPEP, AOC1, APOH, ARSA, ASAH2, ASGR2, AZU1, BAG6, BST1, BTC, BTN3A1, C4BPA, CA5A, CA6, CADM4, CAPG, CCDC97, CCL16, CCL25, CD109, CD163, CD200R1, CD2AP, CD33, CD37, CD6, CD8A, CDH15, CDH17, CDHR1, CEACAM7, CELSR2, CHDH, CHGB, CHIT1, CHL1, CHMP1A, CHPT1, CLEC7A, CLPS, CLSTN2, CLSTN3, CLUL1, CNDP1, CNTN2, CNTN5, COMT, CORO7, COX16, CPA2, CPPED1, CPVL, CPXM1, CST5, CTSB, CTSC, CTSH, CTSS, CXADR, DCBLD2, DCHS1, DEFB116, DHODH, DLL4, DPYSL5, DUS2, DXO, EDAR, EGFL7, ENPP5, ENPP7, EPHA8, EPS8L2, EZH1, F7, FAM234A, FAM240C, FAM3B, FCAR, FCGR2A, FCGR3B, FCRL5, FCRL6, FGF2, FGF21, FLRT2, FLT3, FLT4, FRZB, FUT2, FUT9, FXR2, FXYD5, GAK, GATD3, GCH1, GCNT1, GDNF, GKN2, GLDN, GMDS, GMPR, GOLGA7B, GPC5, GPR3, GRB10, GRK6, HAVCR1, HEG1, HLA-DPA1, HLA-DQB1, HMGCL, HNMT, ICAM3, ICAM5, IFI27L1, IGF2BP3, IGFBP3, IGFBP7, IGSF23, IL10RA, IL10RB, IL16, IL17F, IL17RA, IL18R1, IL1R2, IL1RAP, IL36R, IL5RA, IL6R, IL7R, ITCH, ITIH2, ITIH4, KATNA1, KDM1B, KDR, KIR2DL4, KLB, KLK10, KLKB1, KLRD1, KYNU, LAIR2, LAPTM4A, LAPTM4B, LGALS8, LGMN, LHPP, LILRA1, LILRB5, LRPAP1, LRRC2, LRRC56, LTBP3, LTBR, LY75, LY9, LYPD3, MAD2L2, MAG, MAPRE3, MARCO, MATN2, MCCC1, MED23, MEGF10, MEIG1, MEP1B, MGAT5, MLN, MMP12, MMRN2, MRC1, MS4A6A, MSR1, MTX1, MYPN, NAAA, NCAM1, NCAM2, NDUFS2, NELL1, NFASC, NID2, NINJ1, NKAIN3, NLRP12, NOMO3, NPRL3, NRCAM, NUCB2, NUDC, NXPE1, PCBD2, PCSK9, PDCD1LG2, PDGFRB, PDILT, PKD1L3, PLA2G2A, PLAUR, PLXDC1, PLXNB2, PNLIPRP2, PNPLA3, POC1B, PON2, PPCDC, PRELID3B, PRMT7, PROCR, PRTN3, PSG6, PSMD5, PSORS1C1, QDPR, R3HDM2, RAB29, RAB37, RAB40C, RABEPK, RALGPS2, RETN, RHCE, RIGI, RNF115, RNF169, RSPO1, RTEL1, RTN4R, S100P, S100Z, SCARF1, SELP, SERPINA1, SERPINA11, SERPINB8, SFTPA2, SFTPD, SGCD, SIGLEC5, SIGLEC9, SIK2, SIRPA, SLAMF8, SLC25A26, SLC25A40, SLCO4C1, SMARCAD1, SMARCC2, SMG7, SMOC2, SMPDL3A, SMURF2, SORCS2, SPARCL1, SPINK4, SPON2, SPTBN4, SREBF2, SSC4D, SSC5D, ST3GAL6, SUMF1, SYN2, SYN3, TAF2, TBC1D17, TCN2, TEK, TFRC, TG, TGFBI, TIE1, TLR3, TNFRSF10A, TNFRSF11A, TNFRSF21, TNXB, TP53I3, TPSD1, TRAF3, TREML2, TYRO3, UAP1L1, USF1, VCAN, VMO1, VNN2, VSTM1, VTN, ZBTB16, ZBTB24, ZNF335, ZNF627, ZSCAN10, ZW10
Column: 41467_2024_51744_MOESM5_ESM.xlsx-Supplementary_Data_2-Unnamed_11; 41467_2024_51744_MOESM20_ESM.xlsx-Supplementary_Data_17-Unnamed_11; 41467_2024_51744_MOESM21_ESM.xlsx-Supplementary_Data_18-Unnamed_15

Genes (496): ABO, ACBD7, ACKR1, ACP5, ACP6, ACTN3, ACVRL1, ADAM15, ADAM23, ADAMTS13, ADGRB3, ADGRF5, AGRN, AKT2, ALDH3A2, ALPG, AMY2B, ANG, AOC1, ARHGAP9, ARSA, ARSB, ASAH2, ASGR2, ATAD3C, BAG1, BAG6, BCL11A, BLMH, BMS1, BST1, BST2, BTC, C19orf33, C1QC, C4A, C4BPB, CA5A, CA6, CADM4, CAMLG, CAPG, CARD19, CAVIN3, CCL15, CCL23, CCL25, CCL3, CCL4, CCL7, CCN4, CCN6, CCR3, CD163, CD164L2, CD200R1, CD274, CD2AP, CD300C, CD300E, CD300LF, CD33, CD37, CD40, CD48, CD55, CD6, CD8A, CDH15, CDH6, CDHR1, CEACAM21, CEACAM4, CENPP, CENPQ, CES1, CFB, CFD, CHI3L1, CHIT1, CHL1, CHMP1A, CHPT1, CLDN7, CLEC4A, CLEC4E, CLEC4F, CLEC7A, CLMP, CLPSL2, CLUL1, CNDP1, CNTN2, CNTN5, CNTNAP2, COMT, CPA2, CPOX, CPPED1, CPVL, CPXM1, CRELD2, CRHBP, CRIPTO, CRLS1, CRTAM, CSF2RB, CST5, CST7, CSTB, CTRB1, CTRB2, CTRC, CTSB, CTSC, CTSH, CTSS, CXADR, DCBLD2, DCPS, DDX39B, DDX5, DEFA3, DEFB123, DLK1, DMXL2, DNAL4, DNPH1, DPP4, DPYSL5, DSCC1, DTX2, DUSP3, DXO, EDAR, EGFL7, EIF5AL1, ELL, ENGASE, ENPP5, ENPP7, F11, F12, F5, F7, FABP2, FAM234A, FAM240C, FAM25A, FAM3B, FAS, FBXO6, FCGR2A, FCGR2B, FCN2, FCRL2, FCRL3, FCRL6, FCRLB, FGF2, FLRT2, FLT3, FLT4, FOLR3, FUCA1, FUCA2, FUT2, FUT3, FUT5, FUT9, FXYD5, FYB1, GBP5, GCH1, GCNT1, GDF15, GDNF, GGH, GKN2, GLO1, GLRX, GMDS, GNLY, GOLGA7B, GP2, GPC5, GPNMB, GPR37, GRB10, GSTA1, GTPBP4, GYPA, GZMB, HAVCR1, HEATR6, HEG1, HLA-A, HLA-C, HLA-DMA, HLA-DMB, HLA-DPA1, HLA-DQA1, HLA-DQA2, HLA-DQB1, HLA-DRB1, HLA-DRB5, HMGN4, HNMT, HP, HRG, HRNR, HSPB1, ICAM1, ICAM3, ICAM5, ICOSLG, IDUA, IFI27, IFNAR1, IFNLR1, IGFBP3, IGFBP7, IGFBPL1, IGSF23, IL10RA, IL12B, IL12RB1, IL16, IL17F, IL17RA, IL17RB, IL18, IL19, IL1R2, IL1RAP, IL2RA, IL32, IL33R, IL36R, IL5RA, IL6R, IL7R, ITIH2, ITIH4, KCNC4, KDR, KIR2DL3, KIR2DS4, KLHL2, KLK10, KLK11, KLK12, KLK4, KLKB1, KNG1, KYNU, LAIR1, LAIR2, LAPTM4A, LAPTM4B, LBP, LGALS8, LGALS9, LGALS9C, LGMN, LHPP, LIAS, LILRA1, LILRA5, LILRB2, LILRB5, LIMK2, LRPAP1, LRRN1, LTBP3, LTBR, LY75, LY9, LYNX1, MAB21L4, MAF, MAG, MAMSTR, MAN1A1, MARCO, MATN2, MCCC1, MDGA1, MED23, MEP1B, MFN2, MGAT5, MICA, MICB, MLN, MMP1, MMP10, MMP7, MPO, MRC1, MRPL24, MS4A6A, MSLN, MSMB, MSR1, MTHFR, MTX1, MYL6, NAAA, NANOGNB, NCAM2, NCKAP1, NDUFS1, NDUFS2, NECTIN2, NELFCD, NELL1, NFASC, NFKBIL1, NID2, NLRP12, NMRAL1, NOMO3, NPRL3, NPTX1, NRCAM, NTN5, NUCB2, NUDC, NUDT17, NUP43, NXPE1, OMA1, OXT, PAEP, PCSK9, PDCD1LG2, PDCD5, PDCD6, PDGFRB, PDILT, PFN4, PIGN, PKIG, PLA2G2A, PLA2G4B, PLAUR, PLXDC1, PLXNB2, PM20D1, PNKP, PNLIPRP2, POC1A, POC1B, PON2, PON3, POR, POU2F2, PRDM8, PRELP, PRKCA, PRMT2IP, PRPF8, PRRC1, PRTG, PRTN3, PSG6, PSORS1C1, PTGR2, PYCR2, QDPR, QPCT, RAB11B, RAB40C, RAB4B, RABEPK, RALGPS2, RARRES1, RASIP1, REG1A, REG3G, RETN, RHOBTB2, RIGI, RNASE2, RNF169, RPLP0, RPS6KA2, RSPO1, RSRP1, RTEL1, RTN4R, RUNDC3B, S100A10, S100P, SAMM50, SARM1, SCGB3A2, SELPLG, SERPINA1, SERPINA11, SERPINA12, SERPINB8, SFTPA2, SFTPD, SFXN3, SGCD, SH3BP5L, SIGLEC1, SIGLEC10, SIGLEC14, SIGLEC9, SIRPA, SIRPB1, SKIC2, SLAMF7, SLAMF8, SLC17A5, SLC18A1, SLC25A26, SLC7A6, SLCO6A1, SLITRK6, SMAD5, SMARCAD1, SMG7, SMOC2, SMPD2, SMPDL3A, SNX14, SORCS2, SORT1, SPARCL1, SPINK5, SPINT1, SPON2, SSC5D, ST3GAL6, STAG3, STOX1, SUMF2, SUSD2, SYCP3, SYN2, SYN3, SYNJ2BP-COX16, TCN2, TDRKH, TEK, TEX101, TFF1, TFF3, TFRC, TGFB1, THBS2, THBS3, THEM6, THY1, TLR3, TMEM123, TMEM50B, TMEM80, TNFRSF10A, TNFRSF10C, TNFSF14, TPMT, TPP1, TPSB2, TRAF1, TRAF3, TREML2, TRIM42, TRIM54, TRMO, TSTD1, TTC12, TUBB4A, TUBG2, TUBGCP2, TYMP, UBLCP1, VCAN, VEGFA, VMO1, VNN2, VPS50, VSTM1, VWC2, WDR93, WFIKKN2, XCL1, YJU2, ZBTB16, ZNF254, ZNF589, ZW10
Column: 41467_2024_51744_MOESM5_ESM.xlsx-Supplementary_Data_2-Unnamed_12

Paper: PMC11347662 (part 1 of 2)
